Paper: PMC5898027
Gene lists read by software from the paper's tables and supplementary files (Rummagene). Names were converted to human gene symbols, whatever the organism studied; row order is not kept.

Column: mmc1.docx-0-Target
Caption: Supplementary material
Genes (8): CXCL10 CXCL8 CXCL9 GAPDH IDO1 IL6 TLR3 TLR4
